Paper: PMC6866666
Source: Rummagene, which extracts columns of genes from supplementary tables. Genes are given as human symbols even where the study used another organism, and not in the table's order.

Column: NIHMS1542772-supplement-4.xlsx-Table_S2A-Full_list_of_SAKE-identified_features_marking_each_of_the_ALS_subtypes_in_the_NYGC_ALS_Consortium_patient_cohort
Genes (487): ABCA8, GOLGA7, NEFH, KCNH5, CPNE4, RFTN2, FAM222A, KCNC2, RASSF2, TBC1D12, CEMIP, MVP, ACSL1, PLP1, LRP2, HAPLN2, C4B_2, CBLN2, PLLP, LIMK2, SOX10, ICOSLG, KLHL29, LIPE, MAGT1, RGS4, MTUS2, VWA1, GOLGA8B, LNX1, KCNA1, MAN2C1, PMP22, ISLR2, CHRD, KLF15, ST18, ROS1, SYT5, KCNS1, SMIM43, WIF1, PIEZO2, LHPP, SEMA3B, CERCAM, ADAMTS4, SYNPR, KCNH8, STARD9, NKX6-2, MAL2, TMTC2, PNCK, STAT4, SULT4A1, ANKRD18A, SH2D5, SEC31B, DAGLA, CREB5, TANC1, FOLH1, SYN3, DLGAP3, DENND3, CHI3L1, CSPG4, LINGO2, SLITRK4, PAN2, ARHGEF37, GALNT15, SLCO1A2, SYT13, CRACDL, TCP11L2, PRKCG, LPCAT4, CHD5, CRYM, ZNF536, LITAF, PIP4K2A, AP1G2, PDE1C, YBX3, COL16A1, JAKMIP3, ANKRD24, TNC, LMNA, LRRK1, XK, MBP, SLC8A2, MAL, CUX2, SLC44A1, TMEM63C, PAIP2B, PTPN3, TMEM98, CFL2, SPATA13, FAM153A, TMEM35A, CDC42EP1, TMEM63A, CERS2, RNASE1, ST6GALNAC5, C3, SPX, CRYAB, PRAG1, KLHL4, KCNH3, BOK, FAXDC2, PLEKHH1, LACC1, FLRT3, PCDH8, PTPRN, SLAIN1, VAMP3, LIPA, EFNB3, SRRM4, SH3TC2, SYPL1, CHRM1, STAB1, GPR22, PKNOX2, HCN1, GRIN1, ADGRA1, SVOP, EFHD1, EXTL1, SREBF1, C11orf87, CELF3, KCNC3, DOCK5, MOG, SHROOM4, PLXNB3, ZDHHC20, TMEM144, CDR2L, BCAS1, CAVIN1, STK36, VSTM2A, ANP32B, C21orf91, PLD1, CHGB, SERPINA3, CYP27A1, CACNG8, GPR26, ERMN, PRODH, CA2, ANGPTL4, MYO9B, TRPM2, CNTN5, FLNC, CORO6, CAPN3, S100B, TF, AQP1, C10orf90, PCDH19, SV2C, SNED1, OPALIN, CALY, EVI2A, L1CAM, CNP, SPTB, OLIG2, LRATD1, ELOVL4, WHRN, TRHDE, TMCC3, HS6ST3, NAIP, HTR2A, TESPA1, PRR36, NSG1, CLMN, GAD2, SZT2, DNHD1, VRK2, NRN1, ITPKA, UNC5A, FOXN2, ERBB3, SELENOP, KCNJ2, MAST1, PARP4, C1QL3, PLXNA3, ITGB4, MGAT5B, CPNE2, SNCB, CHST3, OTOGL, LOC110384692, ARRDC4, FA2H, CYP7B1, SLC31A2, SSTR1, GNG3, LAMB1, ASPA, AIF1L, SYT16, BGN, NDST3, DYSF, FAM163B, SEPTIN4, MPP7, SOX8, KCNA4, GFRA2, AGRN, KCNT1, CACNA1A, HPCA, CACNA1G, CLDND1, RPL39, TP53INP2, PITPNM2, KCNJ4, TAFA2, OSMR, PDK4, AMER3, VSTM2L, SYT2, FAM124A, TGM2, CD9, SRRM3, EFS, SEMA3C, CHRNB2, NUDT11, CARNS1, EMP1, LZTS1, CHGA, VWF, LENG8, NECAB2, LAMP2, NDUFAF4, CSMD2, FRMD4B, ADGRB1, VGF, MOSPD2, CTXN3, PLEKHG5, LGALS3BP, ENPP2, CRB2, IFITM2, DLGAP2, GLTP, PPL, TGFB3, PCSK6, SYT12, COL18A1, UACA, ICAM5, ARRDC2, NEUROD2, NCKAP5, LAMP5, ZMAT4, GREM1, COLEC12, SLC6A17, CACNA1I, PCP4, GLRA3, COL9A3, SOCS3, STMN2, DOC2A, COL6A1, UNC5D, TNS1, ANLN, RAB27B, ELOVL1, PKD1, GALNT17, CELSR3, IFI16, ELMOD1, MYRF, BEX5, SYNGR3, GLDN, MAN2A1, WIPF1, PDGFRB, EGR3, NWD2, TSPAN13, CAMK1G, SEMA4B, CCDC184, GALNT9, CLSTN3, RAPGEFL1, JAM3, GABRA4, MYO1D, UNC5B, CDKN1C, ZCCHC12, SFRP1, THBS2, OPN3, LDB3, ZBBX, PCSK2, NPIPB3, CDK5R2, PRRG1, RFFL, SMAD9, ATP2B3, TTYH2, CPNE5, CELF5, SNRNP70, P2RX7, FLNA, FGF1, DEPP1, GABRA3, KLK6, TPPP3, CDH22, REEP3, NELL1, CDH19, CABP1, DAAM2, ADAM11, CACNB3, EIF5A2, TJP2, UGT8, OBSCN, SLC6A7, MOBP, BEGAIN, HSPA2, AKAP5, GABRG2, EDIL3, TNXB, TMEM165, CNDP1, CTNNA3, CC2D1A, CHST6, PRR18, DOCK10, FSTL4, ITGA2, ADAMTS9, HAPLN4, DSCAML1, MOB3B, OLFM3, GPR37, RGS6, TMC6, RASD2, PARM1, KIF13B, GABRD, CAMK4, RBFOX3, GABRA1, KAT2A, CACNA1B, MAG, LLGL1, LPAR1, SEPTIN10, FREM3, C1orf115, PLAAT3, ANO3, CACNG2, CXCL14, HHIP, SYT7, KMT2B, IGSF9B, PNMA3, TUNAR, COL5A2, KCNV1, SLC25A29, KRT222, DNAH1, PHLDB1, TUBGCP6, CDKN1A, FAM107B, CACNG3, TMTC4, SH3BP2, EPHA4, COL4A2, RYR1, HIP1, CDH9, RHOU, CDK18, PXK, PIP5K1B, APLNR, NEUROD6, VWC2, TENM2, MYO1E, CBLN4, CREG2, PTPN5, COL9A2, PLEKHG3, MCF2, CCK, PLK2, CKMT1B, CP, DBNDD2, CPLX1, PAQR6, CPM, SGK1, RTKN, MROH1, RASGRP3, CBR1, RAB3C, ATP10B, INA, SLC30A3, VWA5B2, CD22, CLDN11, GOLGA8A, SYT4, SLC5A11, PCSK1, KCNC1, PDE8A, CALB1
